Source: Rummagene, which extracts columns of genes from supplementary tables. Genes are given as human symbols even where the study used another organism, and not in the table's order.

Genes (724): GRAMD1B, INSIG1, FOXG1, CCND2, ANLN, DDIT4, GPR146, SLC26A4, ABCA8, PCDHB16, ANGPT2, PTGS2, MAN1A1, EPHA5, SIRPB1, WWC1, AMTN, BIK, HAPLN3, ERRFI1, MACF1, MT1A, GAL, C3orf52, SSUH2, H2BC4, WDFY4, TNR, PCSK6, TRHDE, OLAH, FCRLA, PTPRE, GOLGA7B, CPXM1, SACK1B, C6orf141, DHRS2, STC2, SERPINA5, TACSTD2, CA2, MCTP2, ANO1, ATF3, CGNL1, RASD1, LIPG, GPX3, LIF, DDIT4L, TSLP, EIF4EBP1, JUNB, DACT3, PSG1, FLRT2, SESN3, CEMIP, HOXB9, C19orf73, PLXNA4, GK3, KCNF1, AMPH, NID2, VWA1, LRRC15, PTCH2, GIMAP8, PCDHB2, TNFSF10, RAB7B, ADAMTS1, IFIT2, C5orf46, KISS1, CYYR1, TNIP3, CPXM2, ALPI, SLC8A2, PLAUR, CGB7, SLC46A3, YARS1, EPHA7, DCAF12L1, EGR3, CXCL6, CPS1, C1S, TMEM233, CYP1A1, ENO2, BATF3, NIBAN1, RNF182, FGFR4, KIF5A, C14orf132, HEY2, NCR3LG1, MMRN1, SPRY4, KCNJ12, GDF15, FER1L6, ENPEP, GPR156, HCN1, B3GNT7, ZNF711, PRSS12, CNIH3, PTHLH, PCDHB11, SERTAD4, RELN, ANK2, GDF3, C2CD4A, GNA14, WNT7B, ITGBL1, SACK1D, TRIM36, P2RX4, ULBP2, PHGDH, ISL2, ANO2, RRAGD, GUCY1A1, TDRP, JPH2, MRNIP, WNT9A, RTKN2, KCNMA1, CCNA1, NECAB2, RTN4R, COXFA4L2, KYNU, KIF21B, LRRC2, P2RX1, ALOXE3, ZFP57, ANKRD33, SP6, QPRT, CD70, FAM89A, COL21A1, MT1E, BRINP2, HCAR1, SPHK1, IL13RA2, TBC1D2, GCH1, DACT1, CBFA2T3, PITX2, C17orf107, C1orf21, NIPAL1, PCDHB9, PNMA2, PCDH10, ACSM1, KLF4, GPR3, GREM1, DOCK11, RUNX1T1, PDLIM3, RNF112, NCOA2, KCNA6, ATP2A3, APOD, TTC39C, GEM, GIMAP1-GIMAP5, CRHBP, FASN, SERPINB2, GP5, MCM10, KRTAP5-1, IL2RG, ARPP21, SYNGR3, BAALC, SPNS3, FGF5, HOXB8, GALNT3, AFF2, MN1, IRF5, KCNJ2, ADAM33, FGF1, NR1I2, DNAH8, CAMK1D, MTUS1, JAG1, KITLG, CALCA, NDN, TMEM158, C11orf96, TRAF1, FSTL3, ITGA11, HBEGF, CASZ1, NTNG1, PCDHB13, CCDC178, BMP2, CBS, VEGFA, SLC10A6, FRMPD4, METRNL, MSC, DTL, ITGB8, GIMAP5, LRMDA, ERFE, OSCAR, AK4, ETV4, STC1, GPC5, SERPING1, PRLH, IL21R, EXPH5, IRAK2, SNAP25, GPRC5C, ADAMTS5, TSPAN8, RGL3, MEGF10, LRRC17, NLRP2, HSPA6, MAOA, GIMAP4, ITGA1, SAMD12, BHLHE40, S100P, PANX2, KCNN2, RHBDL2, EXTL1, SOX11, EGR1, GALNT12, TCIM, ADAM8, KCNK1, IL1B, FOLR3, DGKG, SHC4, VCAN, LCP2, MYOM3, NOG, SLC6A9, MEI1, LCN1, PLPP7, GPR132, PRSS22, ACKR4, JAK3, GDF7, GIMAP7, DERL3, CCDC180, PI16, TNS3, APCDD1L, TBXAS1, LOC102723996, GADL1, BDKRB2, FERMT1, HEY1, TUBA4A, DBNDD2, IL6, CDCP1, CFH, FGF12, FABP3, PLA2G4A, MAL2, SLC12A8, TMT1A, SLC1A5, THBS2, OSGIN1, IL12RB1, PTCHD1, TMEM156, FAM131C, GNG2, SYT9, NDRG1, CRYBG1, PCK2, UCP2, SLCO4A1, TFPI2, PDGFRL, RAD51AP1, PLEKHN1, SHMT2, SELL, GABRB3, RNF115, PTGER1, AOX1, NOSTRIN, PODXL, RGS7, LPAR4, RRAD, LCP1, CPED1, HPSE, PCDHB10, DUSP1, ATP1B1, PAK3, NUAK1, UNC5B, INHBE, LBH, KRT34, NCAM2, CXCL5, HES2, PRICKLE1, COXFA4L3, NPC1, GDF6, FOSL1, SERPINE2, C16orf89, THSD7A, TBXA2R, EMILIN1, XIRP1, MAP2K6, DACH1, MYRIP, ZNF467, PLEKHA6, TSPAN11, PTPN13, SEMA3F, SLC6A17, FABP4, SNTG1, CXCL11, DUSP5, TM4SF19, IL4I1, ZNF660, SGK1, PSAT1, CTH, RSAD2, CXCL12, TNNT1, PCDHB12, CIDEA, MTARC1, FOLH1, INA, PRSS2, TRIL, ENKUR, TMEM154, CITED2, NLRP3, RSPO3, SHISA2, PTPN6, ACP7, MYZAP, C6orf132, PHLDA2, RAET1L, SNCAIP, RCAN1, KIF1A, FGF16, NRK, TMEM45B, HAPLN1, LMO1, EPHB6, CYP26A1, FAM241B, NFKBIZ, PCDHB14, TNFAIP3, AREG, RHOF, FSTL5, DIRAS3, ADAP1, P2RY6, FSIP1, ERVFRD-1, B4GALNT4, HLA-B, MEST, RFTN2, RPA4, CLDN12, S100A7A, KCNH3, PNPLA3, PDE6B, BEX2, LAMB3, CRISPLD1, NXPH4, LPAR5, SPX, ATP6V0D2, TLX1, PMCH, OPLAH, C15orf62, CXCL16, TRO, KCND2, HES6, MACC1, MMP10, CADM2, OR1L8, SPOCK3, MGARP, ALDH1L2, MYO5C, EBF1, TRIB3, SPEF2, F3, CHRNA1, CEBPB, KLHDC7B, HMOX1, KNL1, CXCL10, SEPTIN3, NPPC, PEG10, VSIR, SIRPD, CLSPN, MS4A6A, MT2A, KCTD12, P3H2, GCKR, ARHGAP30, ASB1, STARD10, PCDH7, ARC, PERM1, PKIB, CD300C, SKA3, RBM46, SELENBP1, FAM111B, GCHFR, ABCA9, HAND2, PRR16, LIMCH1, DIO2, E2F7, PAEP, GUCY1A2, MIOX, IGF1, CIMAP1B, SPP1, CA8, PLVAP, TNFSF8, GIMAP1, SEMA7A, SOCS1, HS6ST3, ARHGAP28, FAM167A, GCNT4, BCL6, ADAMTS4, TMEM26, PCDHB7, NPW, XDH, FOXD1, CCL28, LUM, SUN3, GMFG, SCG5, SNAP91, GCSAM, BCHE, ADGRG6, BGN, CST1, PBX1, MGMT, SNX10, CFHR3, TENM4, NOTCH3, CDH11, FCMR, PTPRZ1, C20orf204, GUCY1B1, BIRC3, NUPR1, REN, CBLN2, NFKB2, SNTB1, ZFYVE28, MID1IP1, JDP2, ARHGEF16, FLT1, ASNS, GK, VIT, PDE4DIP, PLPP3, PVR, G0S2, P2RX5, SELP, LAYN, TLR2, PGAP4, FILIP1, GCNT1, AFF3, LPAR1, CXCL8, SLC7A14, LAMC2, MAP3K21, ST8SIA2, ADCYAP1R1, IGFBP5, SIX1, DGKD, IGFBP3, CTTNBP2, PPP1R9A, KREMEN1, TAF4B, KLRG1, ASF1B, PCDHB8, FST, PTPN7, REM1, BAMBI, DSC3, ENPP2, LYPD5, ARHGAP9, IFIT1, DDX43, KLK10, TRPC4, RTL1, TNFRSF9, LHX6, NR2F1, HSD11B1, GMNC, KLF5, GALNT13, PNMA8A, NPTX1, ATP6V0A4, CHAC1, FERMT3, ICOSLG, FAP, FBXO25, ADAMTS9, NHS, CCR4, CLU, NABP1, FGF14, MTHFD2, AQP5, CDC42EP2, GNAQ, EBF3, SLC4A5, ISM1, DUSP10, GPR83, ELL2, PON3, ITGAX, SULT1C4, PITX1, TOM1L1, KRTAP5-2, ADM2, EML2, NR4A1, KCNQ3, SH2D2A, PTPRH, NTM, CDKN2B, SLC6A4, BCL2A1, NUAK2, PAPPA2, FMNL1, ITGA10, RGS7BP, TIMP3, RELB, TBX1, ZNF69, NOTCH2, CLDN1, DSCAM, RSPH6A, GRIN2D, IBSP, NCF2, RAB27B, NTRK1, PCSK1, ZNF334, KIF26A, CLDN14, DLL4, ALDH1A1, CD36, FGF13, TAGLN3, KIT, MYL2, ANO9, PARPBP, LRFN5, NAGS, SH2D5, LAMP3, TTC29, CD55, SAT1, SLC7A5, SLCO2A1, AMOT, TRIM7, LDLR, TAS1R1, KCNG1, SHISAL1, COL15A1, CYP2J2, IL11, ABCA6, CD69, HS3ST1, TYMP, CCDC68, SLC47A1, COL8A2, PKP2, FAT4, PTCRA, SIGLEC15, CPA3, ZNF608, RGS16, CPNE7, PLAT, ALDOC, NCR1, FRRS1L, SLC1A4, EBI3, NGF, RAB11FIP1
Column: 41467_2023_37516_MOESM17_ESM.xlsx-Fig5b-c-Unnamed_1

Genes (167): ACE, GADD45G, ITGA2, CTSS, AKT2, ANO1, FCER1G, KIF5C, INHBA, DNMBP, TFPI, ADAM17, ALDH1A3, LCP1, LAT2, ATG10, TMEM158, CCL20, RABGAP1L, JUP, ITGBL1, BMP2, PCSK1N, RELN, SPP1, RGS16, ETS1, EPHB2, NGF, CBX8, SPON1, CXCL10, GPRC5B, HKDC1, IL7R, EPB41L3, WDR33, PRELID3B, DUSP6, PSMB8, CBR4, ZNF277, BIRC3, CA2, CDADC1, AKAP12, ST6GAL1, ADGRA2, CLEC4A, MAFB, YRDC, ID2, ITGB2, PPP1R15A, SCN1B, SATB1, PRKG2, VWA5A, PTCD2, TRIB2, PTPRR, ETV4, TNFRSF1B, TRIB1, APOD, BTBD3, MMD, ANXA10, RBM4, ETV1, GYPC, FLT4, TSPAN1, IL10RA, PTGS2, ANGPTL4, AMMECR1, CROT, BTC, TPH1, PLAUR, CFH, CXCR4, FUCA1, IGFBP3, MMP10, EVI5, CSF2, MAP4K1, PLAU, MPZL2, SNAP91, CAB39L, LIF, DCBLD2, MMP11, ENG, F2RL1, AVL9, GFPT2, LY96, C3AR1, CIDEA, ABCB1, SDCCAG8, ETV5, SCG5, PDCD1LG2, PECAM1, CCSER2, G0S2, HSD11B1, DOCK2, SEMA3B, MMP9, MTMR10, GPNMB, SPRY2, ALDH1A2, PRRX1, PLVAP, MALL, TOR1AIP2, ANKH, GNG11, PTBP2, CPE, LAPTM5, CCND2, BPGM, SCG3, SNAP25, CD37, HDAC9, IL33, HBEGF, ERO1A, PLAT, IGF2, USP12, ZNF639, IL2RG, GALNT3, ADGRL4, TRAF1, NIN, CBL, MAP3K1, PLEK2, IL1B, ADAM8, EMP1, FBXO4, NRP1, TNFAIP3, KCNN4, KLF4, TSPAN13, MAP7, CFB, GLRX, NAP1L2, PRDM1, SPARCL1, GUCY1A1, MYCN, STRN
Column: 41467_2023_37516_MOESM17_ESM.xlsx-Suppl_Fig_S14-Unnamed_2

Genes (31): CCND2, FGFR1, S100A4, TIMP1, SLCO2A1, VTN, PDGFA, APP, POSTN, PRG2, LRPAP1, SERPINA5, NRP1, STC1, COL5A2, VEGFA, SPP1, VCAN, FSTL1, ITGAV, VAV2, LUM, PTK2, JAG1, COL3A1, TNFRSF21, THBD, PGLYRP1, JAG2, MSX1, CXCL6
Column: 41467_2023_37516_MOESM17_ESM.xlsx-Suppl_Fig_S14-Unnamed_12; 41467_2023_37516_MOESM17_ESM.xlsx-Suppl_Fig_17-Unnamed_12

Genes (159): CD70, IFITM1, IL15RA, SELENOS, ITGB3, MET, FZD5, CXCL6, CD14, CD40, GCH1, BTG2, ITGA5, HPN, PDE4B, KCNJ2, TLR3, DCBLD2, CCL7, GNA15, NLRP3, CXCR6, ICOSLG, PTAFR, RHOG, CALCRL, HBEGF, ICAM4, INHBA, NFKB1, CCL24, GNAI3, ACVR2A, P2RX7, SELE, C3AR1, F3, SLC7A2, EDN1, GABBR1, SRI, IL1B, RAF1, LAMP3, IL18R1, NFKBIA, SGMS2, LCK, STAB1, NDP, NAMPT, IRAK2, AXL, EBI3, CCL2, RGS16, CXCL10, MYC, IL10RA, HRH1, NPFFR2, IFNGR2, CDKN1A, CD82, SELL, TNFRSF9, SEMA4D, RTP4, TAPBP, SLC11A2, ABI1, ADORA2B, CCL20, IL2RB, P2RY2, PTPRE, BEST1, TLR2, SPHK1, RNF144B, ATP2C1, IL15, ICAM1, EMP3, ATP2A2, IL7R, SCN1B, PTGER4, NMUR1, ATP2B1, IRF1, SLC31A1, GPR132, NMI, PCDH7, TLR1, SLC31A2, CHST2, TNFSF10, PLAUR, TNFSF15, NOD2, MMP14, ADRM1, SLC7A1, IRF7, SERPINE1, LYN, VIP, IFNAR1, CSF3, MSR1, HIF1A, TIMP1, LY6E, PSEN1, CSF1, BST2, APLNR, CD55, CX3CL1, C5AR1, RIPK2, ACVR1B, LTA, P2RX4, TNFRSF1B, CXCL11, IL4R, EIF2AK2, KCNMB2, RELA, KIF1B, RASGRP1, LIF, ABCA1, OSMR, ITGB8, TPBG, CD69, CCRL2, MXD1, LCP2, SCARF1, GP1BA, IL1A, CXCL8, ADM, AHR, PVR, LDLR, CCL5, LPAR1, KLF6, TNFSF9, PTGIR, CXCL9, IL6, IL1R1
Column: 41467_2023_37516_MOESM17_ESM.xlsx-Suppl_Fig_S14-Unnamed_22

Genes (192): CSF1, GFPT2, EIF1, CCL5, LDLR, BTG2, CXCL11, NINJ1, BMP2, IFIT2, CCL2, CSF2, NR4A3, GADD45A, CD69, F3, F2RL1, BCL2A1, SERPINB8, IRS2, ZFP36, ATF3, TIPARP, DRAM1, PNRC1, MAP3K8, TNIP2, TNIP1, HES1, KDM6B, ICOSLG, CXCL3, SNN, PDE4B, TANK, B4GALT5, LAMB3, INHBA, RHOB, PTX3, SERPINB2, ETS2, CCNL1, CCND1, TNFAIP2, IL7R, IFIH1, RELA, IL6ST, G0S2, SPSB1, TRIP10, REL, SAT1, CDKN1A, PMEPA1, PLAUR, KLF4, IL1A, ABCA1, IER5, IER2, SIK1, SPHK1, TNFSF9, CLCF1, IFNGR2, PPP1R15A, RIGI, NFKB2, ZBTB10, EDN1, TNC, GADD45B, IRF1, JAG1, TAP1, MXD1, RCAN1, SGK1, AREG, JUN, SQSTM1, NR4A1, LITAF, IER3, KLF2, EGR3, SMAD3, PHLDA2, ICAM1, KYNU, MAP2K3, RIPK2, DUSP2, PDLIM5, CCN1, NFKBIA, SOD2, YRDC, CXCL10, MSC, TGIF1, CXCL1, ATP2B1, KLF6, EGR1, B4GALT1, PHLDA1, MCL1, CD44, NFKBIE, ID2, CEBPD, STAT5A, IL23A, DUSP4, PLK2, CD83, TRIB1, PTPRE, VEGFA, SLC2A3, EHD1, PLAU, FOSL2, JUNB, BTG3, NFE2L2, BHLHE40, CFLAR, ZC3H12A, MYC, PER1, PFKFB3, FUT4, RNF19B, PTGS2, TNFAIP8, TSC22D1, PLEK, BIRC2, SERPINE1, FOS, PANX1, RELB, FJX1, SDC4, DENND5A, GCH1, PLPP3, TNFRSF9, BCL3, ACKR3, BCL6, NFIL3, FOSB, TUBB2A, MAFF, SLC2A6, IL15RA, TRAF1, DNAJB4, CEBPB, LIF, HBEGF, IL6, IL1B, BIRC3, NFAT5, GEM, NFKB1, SOCS3, MARCKS, NAMPT, TNFAIP3, CCRL2, DUSP5, EGR2, SLC16A6, BTG1, DUSP1, CXCL2, NR4A2, KLF9, TLR2, CCL20, PTGER4, FOSL1, KLF10, CXCL6, EFNA1
Column: 41467_2023_37516_MOESM17_ESM.xlsx-Suppl_Fig_S14-Unnamed_32; 41467_2023_37516_MOESM17_ESM.xlsx-Suppl_Fig_17-Unnamed_32

Genes (169): PDGFB, ADAM9, LGMN, NOTCH4, KCNIP3, CASP3, CDH13, LIPA, APOC1, LCK, RNF4, ZFPM2, CD46, PLSCR1, CSRP1, GPD2, DOCK4, SH2B3, APOBEC3G, C1QA, F8, LTA4H, JAK2, C9, DOCK9, CEBPB, LGALS3, ATOX1, RASGRP1, CALM3, CBLB, C1S, HSPA1A, PLA2G7, PRSS36, GCA, ERAP2, GNB4, GNG2, PRCP, DUSP5, PREP, GZMA, IL6, CD36, GNB2, FDX1, C1R, USP15, CA2, VCPIP1, CASP9, CPM, CASP1, STX4, MAFF, GP1BA, IRF7, RAF1, WAS, GATA3, CTSC, CTSB, IRF1, PPP4C, USP16, DOCK10, PRSS3, DGKG, BRPF3, PPP2CB, CASP10, CFB, DYRK2, GNAI2, L3MBTL4, MMP12, COL4A2, PCLO, DGKH, PIK3CG, CASP5, KIF2A, RABIF, USP8, GRB2, XPNPEP1, CASP4, PLEK, CTSO, EHD1, PFN1, PHEX, PSEN1, PLA2G4A, PIK3CA, CDK5R1, LTF, KCNIP2, GP9, LCP2, SERPINB2, CLU, CXCL1, ZEB1, PRKCD, SRC, PLAT, RCE1, LAMP2, C3, ANXA5, ME1, GNGT2, GNAI3, CTSS, CPQ, TMPRSS6, AKAP10, PCSK9, PSMB9, FCER1G, APOBEC3F, LRP1, CD55, GMFB, IRF2, F3, LYN, PRDM4, RHOG, RBSN, SCG3, CTSD, SERPING1, PLAUR, TNFAIP3, CTSH, USP14, TIMP1, KYNU, MMP15, S100A13, CD59, FYN, C2, F10, SERPINE1, TIMP2, CASP7, SIRT6, TFPI2, CP, DPP4, LAP3, PIM1, FN1, PDP1, CCL5, CTSL, MMP14, MSRB1, ANG, HSPA5, CTSV, SPOCK2, CFH, DUSP6, CALM1
Column: 41467_2023_37516_MOESM17_ESM.xlsx-Suppl_Fig_S14-Unnamed_42

Genes (168): SCG5, SPON1, TMEM158, TPH1, IGFBP3, IL33, PSMB8, BMP2, GALNT3, ADAM8, LY96, CFB, AKAP12, TRAF1, KCNN4, TSPAN13, GPRC5B, ADAM17, TFPI, CBR4, PTPRR, PLAU, PRELID3B, HBEGF, TNFRSF1B, CCND2, SPARCL1, MMP10, FLT4, MAP7, WDR33, C3AR1, ANKH, PTBP2, KLF4, ITGA2, DNMBP, CPE, G0S2, ALDH1A3, NAP1L2, SNAP25, CXCL10, KIF5C, EPB41L3, MAP3K1, DOCK2, MTMR10, ACE, ZNF277, BIRC3, CLEC4A, BTC, F2RL1, PRKG2, IL1B, IGF2, LCP1, AVL9, CIDEA, DCBLD2, CAB39L, PLVAP, RABGAP1L, AMMECR1, IL10RA, HDAC9, CA2, SDCCAG8, PRRX1, CTSS, CBL, MMP11, ABCB1, ST6GAL1, ADGRL4, TRIB1, MAFB, ETS1, EMP1, RGS16, LAPTM5, GPNMB, MALL, GLRX, CD37, CFH, MMD, DUSP6, PDCD1LG2, ANO1, TSPAN1, JUP, SCG3, GADD45G, GNG11, TRIB2, ETV5, NRP1, TNFAIP3, IL7R, PLEK2, CXCR4, HSD11B1, ANGPTL4, NIN, FCER1G, PRDM1, ALDH1A2, RBM4, PECAM1, CCL20, PCSK1N, ITGB2, ENG, SPP1, PTCD2, GYPC, YRDC, SCN1B, SEMA3B, CCSER2, APOD, HKDC1, CBX8, MAP4K1, SATB1, EPHB2, SNAP91, STRN, CSF2, GFPT2, EVI5, LAT2, MYCN, ERO1A, ITGBL1, ATG10, TOR1AIP2, USP12, BPGM, ID2, INHBA, PLAUR, MMP9, ZNF639, FBXO4, GUCY1A1, LIF, EREG, AKT2, SPRY2, MPZL2, PPP1R15A, CROT, CDADC1, PTGS2, ETV1, ADGRA2, ANXA10, RELN, ETV4, FUCA1, BTBD3, NGF, PLAT, IL2RG, VWA5A
Column: 41467_2023_37516_MOESM17_ESM.xlsx-Suppl_Fig_17-Unnamed_2

Genes (160): CCRL2, IRF1, CCL20, PDE4B, SLC11A2, TLR1, CCL2, ITGB8, SLC7A2, HBEGF, MET, HRH1, IL7R, HPN, IL10RA, CD14, ADM, MYC, IL18R1, EBI3, LCP2, ABCA1, C5AR1, CALCRL, NMUR1, CDKN1A, SCN1B, SEMA4D, NLRP3, SPHK1, ATP2C1, NAMPT, IL15RA, CHST2, AXL, INHBA, RHOG, SLC31A2, TNFSF9, SLC31A1, IRAK2, CXCL10, ATP2B1, CD55, PTAFR, ACVR1B, CD40, C3AR1, PLAUR, P2RX4, NPFFR2, NMI, CSF1, CCL7, ABI1, RTP4, NFKB1, LCK, NOD2, EMP3, ICAM1, IL4R, CCL5, GP1BA, LAMP3, CXCL6, RASGRP1, IRF7, RAF1, CD69, RIPK2, KCNJ2, F3, VIP, SELENOS, BTG2, KIF1B, CSF3, TAPBP, CD82, CXCL11, NDP, ICAM4, ADORA2B, TIMP1, FZD5, IL1A, SELE, LTA, ATP2A2, CX3CL1, CXCR6, PSEN1, GPR132, EREG, SERPINE1, KCNMB2, GCH1, GNA15, HIF1A, SCARF1, EDN1, ITGA5, TLR2, CD70, PTPRE, ITGB3, TPBG, GNAI3, IL1R1, ADRM1, STAB1, NFKBIA, OSMR, IFITM1, CXCL9, SRI, DCBLD2, IL6, CCL24, ACVR2A, MXD1, MSR1, IL1B, IL2RB, AHR, SGMS2, GABBR1, BST2, RELA, EIF2AK2, P2RY2, APLNR, SLC7A1, TNFSF15, LDLR, RNF144B, ICOSLG, RGS16, PCDH7, LPAR1, MMP14, SELL, PTGER4, TLR3, PTGIR, IFNAR1, IL15, P2RX7, CXCL8, TNFSF10, LY6E, KLF6, TNFRSF9, IFNGR2, LIF, LYN, TNFRSF1B, BEST1, PVR
Column: 41467_2023_37516_MOESM17_ESM.xlsx-Suppl_Fig_17-Unnamed_22

Genes (171): C1S, LAP3, CASP4, CASP7, ZEB1, LGMN, GP1BA, NOTCH4, PDGFB, FDX1, USP8, PPP2CB, SERPINC1, TFPI2, MMP14, GNG2, COL4A2, USP15, CDA, CSRP1, RAF1, CASP1, PIM1, MMP12, PLEK, LGALS3, CD36, TIMP2, USP14, FN1, L3MBTL4, SRC, CFH, PCLO, RNF4, C1QA, MSRB1, S100A13, DPP4, CPM, JAK2, SERPING1, IRF7, CD55, C2, KYNU, PREP, LAMP2, AKAP10, CD46, SERPINE1, CASP10, IL6, PRDM4, CEBPB, PRSS3, IRF2, PLSCR1, PIK3CA, RCE1, C9, LRP1, RHOG, GNAI2, GRB2, PFN1, PRKCD, LIPA, CASP3, GCA, CTSD, KCNIP3, DOCK10, FYN, TMPRSS6, WAS, ADAM9, CASP9, ME1, SERPINB2, DUSP6, C1R, GP9, PRCP, GATA3, LTA4H, USP16, CTSS, SIRT6, SPOCK2, PHEX, GMFB, CASP5, ANXA5, HSPA1A, CA2, DUSP5, CTSB, PDP1, SH2B3, CTSV, GNGT2, C3, MMP15, F3, PRSS36, LYN, TNFAIP3, CTSH, CALM1, CTSL, CP, RABIF, CD59, LCK, VCPIP1, ATOX1, GZMA, PIK3CG, F8, LCP2, BRPF3, APOC1, CTSC, KCNIP2, XPNPEP1, PLAT, HSPA5, IRF1, ZFPM2, LTF, APOBEC3G, EHD1, SCG3, DYRK2, RASGRP1, MAFF, PSEN1, APOBEC3F, CTSO, KIF2A, RBSN, CALM3, PLA2G7, PSMB9, PLA2G4A, F10, DGKG, GNB2, DOCK4, FCER1G, GNAI3, CBLB, CPQ, STX4, CDK5R1, CDH13, GPD2, DGKH, CFB, CXCL1, PCSK9, PLAUR, ANG, GNB4, PPP4C, DOCK9, ERAP2, CLU, TIMP1, CCL5
Column: 41467_2023_37516_MOESM17_ESM.xlsx-Suppl_Fig_17-Unnamed_42

Genes (110): PREP, C9, C1S, SERPINB2, CTSK, A2M, TMPRSS6, PECAM1, F10, ISCU, ANXA1, CAPN2, FYN, TF, PRSS23, MMP11, PROS1, S100A13, PDGFB, ACOX2, CTSO, TFPI2, USP11, P2RY1, F12, PEF1, PLAU, LRP1, TIMP1, F2RL2, BMP1, DUSP14, LAMP2, THBD, LGMN, CASP9, GSN, CFD, F3, RABIF, FN1, CRIP2, SIRT2, C3, DPP4, CFI, RGN, F8, CFB, MMP10, MAFF, GNG12, C1R, SERPING1, TIMP3, GP9, MMP7, CD9, RAC1, MMP2, CTSH, MMP3, CLU, HTRA1, CPQ, CPB2, ARF4, LTA4H, GP1BA, ITGA2, MMP14, KLF7, PLAT, SPARC, CSRP1, GNB2, SERPINE1, DUSP6, APOC1, MMP9, HPN, ITGB3, MASP2, FBN1, MMP15, LEFTY2, FURIN, C8G, CTSV, PROZ, APOA1, CPN1, C2, RAPGEF3, S100A1, CTSB, PLEK, MMP1, THBS1, MSRB2, SH2B2, CFH, MST1, CAPN5, SERPINC1, ADAM9, WDR1, VWF, ANG, C1QA
Column: 41467_2023_37516_MOESM17_ESM.xlsx-Suppl_Fig_17-Unnamed_52

Paper: PMC10079932
